Paper: PMC7689464
Source: Rummagene, which extracts columns of genes from supplementary tables. Genes are given as human symbols even where the study used another organism, and not in the table's order.

Column: 41467_2020_19840_MOESM4_ESM.xlsx-Proteins_removed_from_LOPIT-Proteins_removed_prior_to_LOPIT_analysis
Caption: An overview of the LOPIT-DC work flow we used is shown in Fig. **1**  Supplementary Data 1
Genes (692): HNRNPUL2, YTHDF2, KRT7, TKT, H1-10, LSM14A, HCFC1, PPP2CA, RPA2, CKAP5, PSMC6, DNAJA1, FLG2, PTBP3, FUS, POLR2E, CDC42, NAP1L4, KARS1, SRRM1, ARCN1, HDAC2, PRPF31, AIMP2, EIF1AX, SF1, ZYX, EIF3M, LUC7L2, PRPF40A, PSMD7, TUBA3C, COPA, GDI2, TAGLN2, EDF1, SAFB2, MCM6, SERBP1, TUBA4A, HSD17B10, HSPA8, EIF2S1, MYO1C, SF3B2, STRBP, DNAJA2, PFKL, RIOK1, SRP72, POLR2B, QPCT, CCT8, GNAI1, HSPH1, RBM39, EBNA1BP2, HSPA5, EIF4A3, CSNK2A1, KRT13, RPN2, TOP2A, HMGA1, EEF1D, DSG1, SRSF2, CFL1, IPO8, ACIN1, RSRC2, CSE1L, CMBL, SPTBN1, BASP1, KRT8, MYO1D, SRSF10, RBM3, UBA52, YWHAQ, ENO3, HAGH, EWSR1, KRT77, PUF60, YWHAH, TNPO1, HSPA4L, SRRM2, KRT3, KRT10, ENO1, SHMT2, H1-3, TRA2B, SYNCRIP, RCN2, KPNA2, DCTN1, IGF2BP2, AIFM1, AHCY, ACTN4, STK38, RTRAF, RACK1, LSM12, TPM1, TXN, FLNA, CPSF3, PRKDC, DHX15, FAM133B, ATAD3B, FIP1L1, RDX, GRPEL1, HNRNPL, SF3A3, RAB1A, RPS24, PCMT1, MGA, GTF2I, CLTA, FASN, CALML5, XRCC5, SNRPA, KRT78, U2AF2, EIF3G, SRSF3, PIN4, SNRNP27, PRPF6, PRDX1, LDHA, ACTBL2, MYL12A, SF3B3, YWHAB, EPRS1, AZGP1, SNRNP40, TUBB6, IQGAP1, DDX39B, MYL6B, COPB1, MRTO4, DARS1, PRDX4, SRSF7, CPSF6, H3-3A, SFN, HNRNPU, TPM4, CIRBP, PPM1B, PPP2R1A, MAP1B, FEN1, UBA1, SSR4, DDX3Y, HNRNPA2B1, MTREX, KPRP, NPM1, GNAS, KRT75, HSP90AB1, RPL26L1, RBM10, SUPT16H, RPL3, SRSF4, PCCB, PHB1, HSP90B1, LMNB1, NUMA1, DBN1, SF3A2, FXR1, AP2B1, MRPL12, PPP1CC, BAG2, YWHAG, ARF1, TUBB4B, UPF1, NUDC, BANF1, CAPZA1, DDX46, GEMIN4, SF3A1, PHGDH, PRPS1, PSMD4, DDB1, LARP1, STMN1, H1-5, EIF3F, EPPK1, VCP, PABPC1, DHX30, YARS1, SRRT, HRNR, LRRC59, VARS1, HSPB1, CLNS1A, SAP18, LARS1, RPL9, MACROH2A1, ALDOC, PAICS, RARS1, JUP, SMC2, RCC2, PPP1CB, CCT7, IPO5, MYL9, UBAP2L, H1-2, HDAC1, GNL3, RPL32, VCL, TTN, HSPA6, EIF6, EIF4H, NME1-NME2, PRRC2A, RSL1D1, STIP1, UCHL1, TUBB3, PPP2R2A, ILF2, PDAP1, GAR1, SAFB, PIP, IARS1, USP9X, CORO1C, FBXO31, IMMT, MCM7, SFPQ, DHX9, IGF2BP3, ACAT1, HNRNPA1, PRDX3, KRT6A, RUVBL1, CCT3, CSDE1, TUBB2B, CALR, TARS1, MYL12B, OTUD4, HSPA1A, SRSF8, DDX41, PIK3C2A, MOV10, RALY, ACTA2, HNRNPH3, EZR, KPNB1, PRPSAP1, TSLIG3B, LIMA1, PPP1CA, ARG1, C1QBP, TAF15, POLDIP3, PA2G4, TUBAL3, LMNA, MFAP1, SNRPD3, NUP155, ABCF1, PRPF38B, MARCKS, RNPS1, IRS4, HMGN2, PFN1, MYL6, RPL18, RPS17, S100A8, MYH9, SF3B4, NONO, GNAI2, SPIN1, EMD, CTPS1, PCBP1, PDCD5, EIF3B, GCN1, GNB4, RBM14, PRMT5, COPB2, LRPPRC, NEFM, DSC1, EIF5B, TOP2B, TGM1, PGAM5, SRSF1, ATP13A1, CAPZA2, PRMT1, DKC1, SUMO2, EIF3H, TMOD3, TAB1, HNRNPA3, SON, CHTOP, KRT6B, STK38L, HNRNPK, EEF1G, RBM25, PRDX2, HMGN1, MKI67, NUCLEOLIN, RANBP1, RP9, ZRANB2, ARGLU1, TPM3, SCYL2, TRA2A, CLTC, SPIN3, EIF5A, XPO1, PRPF38A, RANBP2, PKM, EIF3E, VIM, SNU13, NSUN2, GNB1, KRT31, TARDBP, RPS25, CPSF7, POTEE, KRT14, ACTB, HNRNPF, FLNB, SNRPB, TUBA1C, SMC4, PABPC4, ACTR1A, H1-4, DYNC1H1, EIF3I, FLG, SNRPE, CUL1, TUBB, S100A9, DSP, KIF5B, SSB, PTBP1, SARNP, APEX1, CPSF1, EIF3D, PCNA, U2AF1, STAU1, EIF2S3, FXR2, HSPA1L, MYCBP, ZC3H18, PCBP2, LONP1, TUBB4A, YWHAE, LSM4, MCM5, SART1, PSMC3, KRT4, RBM8A, SUB1, ANKFY1, KRT16, BYSL, HNRNPR, CTTN, DCD, PPIA, WARS1, POLR2A, CCT4, DYNC1I2, SLC25A6, RAB1B, ARL6IP4, KRT15, KRT76, RANGAP1, AIMP1, RBMX, KIF11, ATAD3A, TBC1D4, PSMC5, YWHAZ, RBM17, MATR3, EEF1B2, SRP14, CCT6A, DPYSL2, CKAP4, EXOSC8, NUFIP2, EEF1E1, FLNC, KRT2, U2SURP, NEFL, CHERP, EIF4G1, INA, DCTN2, SRSF6, XRN2, RAN, NSRP1, MSN, HNRNPUL1, KRT17, RBBP4, RUVBL2, H2BC1, KHSRP, SMC1A, HNRNPDL, DYNLL1, SMARCA5, ILF3, YBX1, ERH, NOLC1, PGAM1, ZNF326, LTF, MYO1B, KRT1, CALM2, KRT5, PARP1, NFKB1, SKP1, CCT2, SRSF5, YBX3, FMR1, H2BC11, SRSF9, LTBP1, PGD, ELAVL1, FKBP4, MCCC2, KRT79, KRT80, ARF5, MAP4, CAP1, EEF2, MYH14, PHB2, CBX3, NME1, ACLY, SNRPC, SRSF11, SNRPD1, SNRNP200, SSRP1, PRPF8, PPA1, SLC25A3, CCDC124, NAP1L1, TUBA1B, IMPDH2, SLIRP, ENO2, H2AX, ST13, ATXN2L, BCKDHA, GNB2, TUBB2A, PCCA, SLC25A13, KRT18, HNRNPD, TRIM21, STUB1, BUB3, ZCCHC17, RBBP7, PLEC, MTHFD1L, EEF1A1, H2AC21, LUC7L, GSTP1, SLC25A4, PRPF19, XRCC6, EIF4A1, TPI1, HNRNPH2, MTHFD1, PSPC1, PTS, KRT19, HSPE1-MOB4, SNRNP70, RFC2, EIF3A, KHDRBS1, SPTAN1, CDC37, CAPZB, HMGB1, CASP14, GNAO1, PRPSAP2, PRPS2, SPTBN2, HUWE1, PFKP, TOP1, HSPD1, SMC3, ZNF638, ATP5F1B, ARF4, RBMXL1, NOP2, FARSA, SET, TMPO, SRP68, H1-6, SRPK1, EEF1A2, CFL2, ANXA2, NUDT21, CSTB, MCM2, DDX6, ACTR2, ACACA, AGL, TCOF1, NASP, WDR77, EIF2S2, EIF4A2, H2AC4, TAF4, LUC7L3, RPL39, THRAP3, DDX5, ACTN1, SNRPF, GANAB, KRT27, ACTN2, TPM2, ACTA1, MCM4, DDX17, RPS27A, RPLP2, ALYREF, SNRPB2, PRRC2C, AP1B1, CALU, IVNS1ABP, SNRPD2, HP1BP3, CDC5L, MYBBP1A, E2F7, RBM5, RPS27L, ALDH18A1, CCT5, RPL18A, RPL36A, HNRNPAB, CAD, H1-1, CAPRIN1, RPS5, EIF3C, ALDOA, FRG1, RPS29, CDK1, G3BP1, TLN1, HSPA2, KRT9, IPO7, HNRNPH1, EIF4B, PRKCSH, DDX1, LBR, PPM1A, HSPA9, EIF3L, SLC25A5, IGF2BP1, PPIL4, EFTUD2, TSLIG3A, CAND1, TCP1, EXOSC6, MCCC1, GPI, SF3B5, DDX3X, COPG1, PRDX6, TRIM28, GDI1, SNRPG, RPL17, DDX23, GAPDH, RPA1, SNRPA1, STRAP, HSP90AA1, BCLAF1, SND1, SF3B1

Column: 41467_2020_19840_MOESM5_ESM.xlsx-golgin-97_hits-Unnamed_1
Caption: a Applying proximity biotinylation to mitochondrially relocated golgin-97 identifies its interaction with TBC1D**2**  Supplementary Data 2
Genes (140): SPRYD7, ITM2B, ENPP4, IGF2R, CAT, GNPAT, AGPS, TRAPPC11, AFTPH, TGOLN2, SNX6, TSPAN31, IFI30, GKAP1, FAM91A1, SCP2, LRP11, TMEM161A, PXMP2, FAR2, FURIN, YIPF6, PPP1R14C, PEX14, CDC25C, STARD3, WDR11, RNF7, FAM234B, TRAPPC8, SNX4, DAGLB, WDFY1, PEX3, ACAA1, SNX3, CLCN7, PEX19, RPA3, ACBD5, CPD, ACOX1, RAB9B, HACL1, KIAA0319L, TP53I11, VPS35, FAR1, STARD3NL, ARHGAP22, EHHADH, PHYH, TYSND1, SLC25A17, VPS45, VPS26B, AP1G1, CD63, AP1M1, ECI2, VTI1A, SLC38A9, SNX5, ASF1B, SNX1, CCNT2, GLIPR2, OSBPL1A, LRP8, VTI1B, HSD17B4, PEX12, STX10, ATP6V0A2, PCBP3, CHMP2B, PI4K2A, PEX13, NRSN2, PI4K2B, VPS29, GINM1, FTH1, TMEM181, AP1AR, PATJ, C1orf21, CROT, NBR1, SLC60A2, APOE, LRIG3, CLCN5, CLN5, CTSL, CLCN3, SLC38A2, M6PR, PECR, TMEM87A, VAMP4, LONP2, TSPAN13, ACOT8, DECR2, AP1S1, ACAD11, TMEM135, MZT2B, COMMD2, STX16, PEX16, PEX11B, STX12, VPS26A, ANKH, SNX2, TUSC3, ACOX3, AP1S2, ATG9A, C17orf75, SYNRG, TMEM59, SERINC1, NDFIP2, PLD3, DHRS4, NDFIP1, GOLGA1, TAX1BP1, EFCAB14, NEO1, ITM2C, ATP7B, CLINT1, GNG5, TBC1D23, ABCD3, TPBG

Column: 41467_2020_19840_MOESM5_ESM.xlsx-GCC88_hits-Unnamed_1
Caption: a Applying proximity biotinylation to mitochondrially relocated golgin-97 identifies its interaction with TBC1D**2**  Supplementary Data 2
Genes (17): TDP2, PEX3, TGOLN2, SLC19A2, PCBP3, TSPAN13, PEX13, IMPACT, TMEM87A, SPRYD7, GCC1, SLC39A1, ARHGAP22, GPR107, MTCL1, CMTM4, FBXO3
